Paper: PMC6017182
Source: Rummagene, which extracts columns of genes from supplementary tables. Genes are given as human symbols even where the study used another organism, and not in the table's order.

Column: ijo-53-02-0603.nxml--Gene_symbol; ijo-53-02-0603.nxml--Genes
Caption: closely connected with the majority of the parameters, particularly those linked with tumor progression (**Table III**)  Associations between the expression levels of the differentially expressed autophagy-related genes and the clinicopathological characteristics of the patients with thyroid cancertPRKCQBIDDNAJB1SERPINA1JUNBCL2ITGA3CX3CL1ITPR1BCL2L1BAXEVA1ATP53INP2CDKN2APPP1R15ADRAM1DIRAS3ITGB4FOSDAPK2SPHK1CTSBIL24CDKN1ATP63MAP1LC3CCCL2CXCR4HSPB8ATG9BGRID2
Genes (31): CXCR4, PRKCQ, ITGB4, ATG9B, HSPB8, DAPK2, CX3CL1, CDKN2A, PPP1R15A, SPHK1, BCL2L1, TP63, ITGA3, CTSB, BCL2, EVA1A, FOS, CCL2, DIRAS3, DRAM1, TP53INP2, BAX, DNAJB1, ITPR1, GRID2, BID, SERPINA1, CDKN1A, MAP1LC3C, JUN, IL24
